Paper: PMC3141247 (part 2 of 2)
Source: Rummagene, which extracts columns of genes from supplementary tables. Genes are given as human symbols even where the study used another organism, and not in the table's order.

Column: supp_gkr128_Benatti_P_Table_2.xls-Foglio1-SYMBOL
Caption: Supplementary Data
Genes (1072): AARS1 ABCA1 ABCB6 ABCB7 ABCC2 ABCG4 ABHD10 ABHD3 ACD ACER2 ACOX1 ACOX2 ACSM3 ACTA2 ACTL6A ADCY3 ADIRF ADORA2B AEN AFF4 AGO2 AGPAT4 AIF1L AKAP12 AKIRIN1 AKNA AKR1B1 AKR1B10 ALDH7A1 ALG1 ALKBH6 ALPK1 ANGEL2 ANKDD1A ANKRA2 ANKRD29 ANKRD46 ANLN ANO1 AP4E1 APH1B APOBEC3F APOBEC3H APOD APOOL ARFGEF2 ARHGAP11B ARHGAP12 ARHGAP19 ARHGEF19 ARHGEF2 ARHGEF3 ARHGEF39 ARID3A ARRDC2 ARRDC4 ASB13 ASCC3 ASF1B ASNS ASPM ASTN2 ATAD2 ATF3 ATF4 ATF5 ATG12 ATG4A ATG5 ATMIN ATOSA ATOSB ATOX1 ATP2C2 ATP5MJ ATP5MK ATP6V0E1 ATP6V1A ATXN7L3 AUNIP AURKA AURKB AVL9 B3GALNT2 BAP1 BARD1 BAX BBS2 BCKDHA BCL10 BEST1 BEX2 BIK BIN1 BIRC3 BIRC5 BLCAP BLM BLOC1S2 BMPR2 BNIP3 BOD1 BORA BRAF BRAT1 BTG2 BUB1 C11orf68 C18orf54 C3orf38 C8orf33 C9orf85 CALB2 CALM3 CAMTA1 CARS1 CASP2 CATSPERQ CAVIN3 CBX1 CCDC167 CCDC34 CCDC59 CCDC71 CCDC90B CCN2 CCNA2 CCNB1 CCNB2 CCNC CCNF CCNL2 CCNYL1 CCP110 CD109 CD33 CD44 CD55 CD68 CD70 CD82 CDC20 CDC25C CDC42SE1 CDC45 CDC7 CDCA2 CDCA3 CDCA4 CDCA5 CDCA7 CDCA7L CDCA8 CDK2 CDKN1A CDKN2A CDKN3 CDS2 CDT1 CEBPB CEBPG CEL CELF1 CELSR3 CEMIP2 CENATAC CENPA CENPE CENPF CENPK CENPL CENPM CENPN CENPO CENPU CENPV CENPW CEP104 CEP41 CEP55 CEP85L CERCAM CERS6 CETN3 CGNL1 CHAC1 CHAF1B CHD2 CHEK1 CHMP7 CHRAC1 CISD2 CKAP2 CKAP2L CKAP5 CKMT1A CKS1B CKS2 CLCF1 CLDN12 CLDND2 CLIC4 CLIP4 CLP1 CLSTN3 CLTRN CMBL CMIP CMTM4 CNPY3 CNST COL4A5 COLGALT1 COMMD10 COQ2 CORO6 CPA4 CPSF6 CRIP2 CRYZ CSRP1 CTHRC1 CTSA CTSB CTXN1 CWF19L1 CXCL8 CXXC1 CXorf38 CYFIP2 DBP DCP2 DDAH2 DDI2 DDIAS DDIT3 DDIT4 DDIT4L DDX39A DEK DENND11 DENND1A DENND2D DENR DEPDC1B DGCR6 DGKA DHRS2 DIAPH3 DIP2B DIS3L DLGAP5 DMBX1 DNAAF5 DNAI3 DNAJA1 DNAJB1 DNAJB2 DNAJC27 DNAJC9 DNASE2 DNMT1 DOLK DPH3 DPYSL3 DRAM1 DSCC1 DSG2 DSN1 DTL DUSP11 DUSP14 DUSP23 DUT DYNC2I2 E2F2 E2F3 E2F4 E2F5 E2F7 EBI3 ECI1 ECT2 EEA1 EEF2K EEIG2 EGLN1 EHF EIF2S2 EIF4EBP1 ELAPOR1 ELK3 ELMOD2 ELOVL1 ELOVL3 ELP3 ELP5 EMC9 EME1 ENOSF1 ENTPD4 EPDR1 EPHX2 ERAP2 ERCC6L ERH ERLIN1 ERMP1 ESPL1 ETNK1 ETS2 ETV5 EVL EXO1 EXOG EXOSC4 EXOSC8 FAM111A FAM117B FAM222B FAM91A1 FANCD2 FANCE FANCG FAS FBXO5 FBXW9 FDFT1 FEM1B FEN1 FERMT1 FERMT2 FGD6 FGF19 FGFBP1 FIGNL1 FIRRM FKBP1A FKBP5 FLNC FNTB FOXM1 FOXRED2 FRG1 FUCA1 G3BP2 GABARAPL1 GALNT5 GAS2L3 GATAD2B GBA1 GBE1 GDF15 GDPD5 GGA2 GGT1 GGTLC2 GINS2 GINS3 GINS4 GJB2 GLCE GLMP GLS GLTP GLUD1 GMNN GNB1 GOLIM4 GOT1 GPATCH2 GPC4 GPNMB GPSM2 GPT2 GPX1 GRAMD2B GRIN2C GSN GTSE1 H1-0 H1-10 H1-2 H2AC18 H2AC20 H2AC6 H2AX H2AZ1 H2BC12 H2BC21 H3-3B H4C14 H4C3 HAS3 HASPIN HAUS4 HBB HBE1 HEATR5B HELLS HERPUD1 HES1 HES2 HES6 HIBADH HIGD1A HINT2 HIPK2 HIRIP3 HJURP HKDC1 HMGB1 HMGB2 HMGB3 HMGCS1 HMGN2 HMMR HMOX1 HNRNPA3 HNRNPC HNRNPL HNRNPUL1 HNRNPUL2 HPX HROB HSD17B11 HSH2D HSPA1B HSPA4L HSPA5 HSPA8 HTRA2 HYAL1 HYAL3 HYLS1 IARS1 ID2 IDH2 IDI1 IDS IFI44 IFI6 IFIT2 IFIT3 IFITM1 IGF2R IGFBP6 IKBIP IL12A IL20RB IMPA2 INCENP INTU IPO5 IPPK IQCK IRF9 IRX4 ISG15 ITGA2 ITGB3BP ITPKA JADE1 JPH1 JUP KANK2 KANK3 KAT8 KBTBD8 KCNG1 KCNMB4 KCTD14 KDM5B KHDRBS3 KHSRP KIAA0040 KIF11 KIF14 KIF15 KIF20A KIF20B KIF23 KIF2C KIF4A KIFC1 KLF13 KLF4 KLHL28 KLHL36 KNL1 KNSTRN KNTC1 KPNA1 KPNA5 KRT81 KTI12 KYAT1 LAMP3 LARGE2 LARS2 LAT2 LBR LCN2 LHX2 LIG1 LIMA1 LIN54 LIPA LIX1L LLGL1 LMNB1 LMNB2 LMO4 LONP1 LPAR3 LRP10 LRP11 LRRC26 LRRCC1 LSM8 LYG1 LYPLA2 MACROH2A2 MAD2L1 MAD2L2 MAMDC2 MANF MAPK1IP1L MAPK9 MARCHF2 MARCKSL1 MAT2A MATCAP2 MCC MCCC1 MCM10 MCM2 MCM3 MCM4 MCM5 MCM6 MCM7 MCMBP MDC1 MED30 MEF2D MELK METTL9 MGRN1 MICA MIS18A MIS18BP1 MIX23 MKI67 MKX MLEC MMP7 MND1 MNS1 MOAP1 MOCOS MON2 MORC3 MPHOSPH9 MPP1 MPV17 MR1 MRPL50 MRPS10 MRPS26 MSH6 MSI2 MSMO1 MSRB1 MSX1 MT1F MT1G MT1X MTAP MTBP MTDH MTHFD1L MTHFD2 MUTYH MVP MXD3 MYB MYCBP2 MYEOV MYL9 MYO5A MYO5C MYO6 MYT1 N4BP2L2 NAA15 NAB1 NACC2 NADSYN1 NANS NAP1L5 NAPG NASP NAV3 NBPF20 NCAPD2 NCAPD3 NCAPG NCAPG2 NCAPH2 NCEH1 NDC80 NDE1 NDUFAF1 NDUFAF7 NEDD4L NEK2 NEU1 NFIB NFYA NHLRC2 NIBAN1 NIPA1 NMU NOCT NOMO1 NOMO3 NOTUM NPEPPS NQO2 NR2C2 NR2F1 NR6A1 NRGN NRM NT5DC3 NT5M NTPCR NTRK1 NUDT1 NUF2 NUP188 NUP210 NUP43 NUP62 NUSAP1 NXPH4 OASL OCEL1 OCIAD1 ODAD2 OIP5 OLFM2 OLFML2A OPN3 OPTN OR51B4 ORC1 ORM1 P4HB PACSIN1 PAFAH1B2 PAFAH1B3 PAFAH2 PAK6 PANK1 PARP2 PAWR PAXX PBDC1 PBK PCCB PCGF2 PCGF6 PCK2 PCMTD1 PCSK5 PDIK1L PDRG1 PDXK PELI2 PGM2 PHC3 PHF19 PHF5A PHGDH PHLDA3 PI4K2A PIF1 PIH1D1 PIM3 PIMREG PISD PKIB PKMYT1 PKN3 PLA2G10 PLEC PLEKHB1 PLK1 PLK4 PLS3 PMAIP1 POC1A POC5 POGLUT3 POLA1 POLA2 POLD1 POLD4 POLE POLE2 POLQ POLR2I PPIC PPIH PPM1D PPM1M PPP1R2 PPP2R2D PPP2R5B PPP2R5D PPT2 PRC1 PREPL PRF1 PRIM1 PRIM2 PRKAB2 PRKAG2 PRKCH PRKD2 PROCR PROSER2 PRPH PRR11 PRRG2 PSMB5 PSME3 PSME4 PSRC1 PSTPIP2 PTBP2 PTMA PTPDC1 PTPN11 PTPRM PTTG1 PYCR1 PYGB PYM1 QTRT2 RAB30 RAB3B RAB3IL1 RABAC1 RABEP1 RAD51AP1 RAD54L RADX RALGAPB RAMAC RANBP1 RAVER1 RBCK1 RBM17 RBM18 RBM38 RBMS2 RC3H2 RCC2 RECQL4 REEP1 RELCH REST RETREG1 RFC2 RFC3 RFC4 RFC5 RFWD3 RFX1 RHNO1 RHOBTB3 RHOD RIMKLA RIPK3 RMI1 RNASEH1 RNASEH2A RNASEL RND3 RNF125 RNF217 RNF26 RNGTT RNMT RPA3 RPL28 RRAGC RRM1 RRM2 RRM2B RSPH1 RSPH3 RTCA RTN4R RUMY4 S100A16 SACK1D SAE1 SAMD4A SAMD8 SAMD9 SAP18 SAP30 SAPCD1 SAR1B SC5D SCRN1 SCYL2 SDF2 SEC14L2 SEMA7A SEPHS1 SERBP1 SERPINA3 SERPINA5 SERPINB5 SERTAD1 SESN1 SFN SGMS2 SGO1 SH2D4A SH3BGRL3 SH3BP1 SH3BP5L SH3PXD2A SH3RF1 SHMT1 SHMT2 SIDT2 SIRT1 SIRT4 SIRT5 SIRT7 SKA1 SKA2 SKA3 SKAP2 SLC10A4 SLC11A2 SLC12A4 SLC1A5 SLC25A29 SLC25A40 SLC25A46 SLC2A3 SLC30A1 SLC30A3 SLC37A4 SLC38A1 SLC3A2 SLC41A2 SLC44A1 SLC44A2 SLC68A1 SLC7A1 SLC7A5 SLC9A7 SLCO4A1 SLF2 SMAD5 SMARCA1 SMARCD2 SMC2 SMC3 SMC4 SMC6 SMCO4 SNRNP27 SNX30 SOD2 SOS1 SP110 SPAG5 SPC24 SPC25 SPDL1 SPHK2 SPIN4 SPPL2A SPRR2D SPRYD3 SPRYD4 SQLE SQSTM1 SRPK1 SRPX2 SRSF7 SRSF8 SSR1 SSRP1 SSX2IP STAM2 STAMBPL1 STAT4 STC2 STIL STK40 STXBP3 STXBP5 SUGCT SULF2 SUN3 SUSD1 SUSD2 SUSD6 SUV39H1 SYNGR3 SYTL2 TACC3 TAF13 TAGLN2 TANC1 TAP1 TBC1D19 TBC1D20 TBC1D31 TBCA TBL1X TBL1XR1 TCAIM TCEA1 TCN1 TCP11L1 TDG TEDC2 TENT4B TESC TFAM TFAP4 TFPI TGFBR2 THEM6 THOC6 TICRR TIGAR TIMELESS TIPE1 TK1 TLCD5 TM7SF2 TMBIM1 TMED10 TMEM109 TMEM167A TMEM168 TMEM18 TMEM209 TMEM268 TMEM40 TMEM63B TMSB4X TMT1B TNFRSF6B TNFSF9 TNS3 TOB1 TOMM40L TOP2A TOR1AIP2 TOX2 TP53I3 TP53INP1 TP53INP2 TPP1 TPX2 TRADD TRAIP TRAM2 TRAPPC1 TRAPPC14 TRIB2 TRIB3 TRIM25 TRIM32 TRIM44 TRIM5 TRIML2 TRIOBP TRIP11 TRMT5 TROAP TSC22D3 TSEN15 TSLIG2 TST TTK TUBB4B TUBE1 TUBGCP4 TUSC2 TXNDC12 TYK2 TYMS UBALD2 UBE2C UBE2H UBE2J1 UBE2T UBR1 UBTD1 UGCG UHMK1 UHRF1 ULBP1 UNC5A UNG UPP1 UQCC2 UQCRB USP13 USP37 VAMP8 VASN VIM VPS18 VPS33A VPS52 VRK1 WARS1 WBP1L WDFY1 WDR36 WDR43 WDR5 WDR6 WDR76 WFDC3 WSB1 WWC1 WWTR1 XPC XPOT XPR1 XRCC1 XRCC3 YARS1 YPEL1 YPEL2 YPEL3 YPEL5 ZBED2 ZBTB20 ZBTB43 ZBTB5 ZDHHC24 ZFHX4 ZFYVE21 ZNF165 ZNF215 ZNF337 ZNF33B ZNF385A ZNF425 ZNF511 ZNFX1 ZSWIM6 ZSWIM8 ZWINT

Column: supp_gkr128_Benatti_P_Table_2.xls-Foglio1-ILMN_GENE; supp_gkr128_Benatti_P_Table_2.xls-Foglio1-TargetID
Caption: Supplementary Data
Genes (1014): AARS1 ABCA1 ABCB6 ABCB7 ABCC2 ABCG4 ABHD10 ABHD3 ACD ACER2 ACOX1 ACOX2 ACSM3 ACTA2 ACTL6A ADCY3 ADORA2B AEN AFF4 AGO2 AGPAT4 AKAP12 AKNA AKR1B1 AKR1B10 ALDH7A1 ALG1 ALKBH6 ALPK1 ANGEL2 ANKDD1A ANKRA2 ANKRD29 ANKRD46 ANLN ANO1 AP4E1 APH1B APOBEC3F APOBEC3H APOD APOOL ARFGEF2 ARHGAP11B ARHGAP12 ARHGAP19 ARHGEF19 ARHGEF2 ARHGEF3 ARID3A ARRDC2 ARRDC4 ASB13 ASCC3 ASF1B ASNS ASPM ASTN2 ATAD2 ATF3 ATF4 ATF5 ATG12 ATG4A ATG5 ATMIN ATOSA ATOSB ATOX1 ATP2C2 ATP5MK ATP6V0E1 ATP6V1A ATXN7L3 AURKA AURKB AVL9 B3GALNT2 BAP1 BARD1 BAX BBS2 BCKDHA BCL10 BEST1 BEX2 BIK BIN1 BIRC3 BIRC5 BLCAP BLM BLOC1S2 BMPR2 BNIP3 BOD1 BRAF BTG2 BUB1 CALB2 CALM3 CAMTA1 CARS1 CASP2 CATSPERQ CAVIN3 CBX1 CCDC34 CCDC59 CCDC71 CCDC90B CCN2 CCNA2 CCNB1 CCNB2 CCNC CCNF CCNL2 CCNYL1 CCP110 CD109 CD33 CD44 CD55 CD68 CD70 CD82 CDC20 CDC25C CDC42SE1 CDC45 CDC7 CDCA2 CDCA3 CDCA4 CDCA5 CDCA7 CDCA7L CDCA8 CDK2 CDKN1A CDKN2A CDKN3 CDS2 CDT1 CEBPB CEBPG CEL CELF1 CELSR3 CEMIP2 CENATAC CENPA CENPE CENPF CENPK CENPL CENPM CENPN CENPO CENPU CENPV CEP104 CEP41 CEP55 CERCAM CERS6 CETN3 CGNL1 CHAC1 CHAF1B CHD2 CHEK1 CHMP7 CHRAC1 CISD2 CKAP2 CKAP2L CKAP5 CKMT1A CKS1B CKS2 CLCF1 CLDN12 CLDND2 CLIC4 CLIP4 CLP1 CLSTN3 CLTRN CMBL CMIP CMTM4 CNPY3 COL4A5 COLGALT1 COMMD10 COQ2 CORO6 CPA4 CPSF6 CRIP2 CRYZ CSRP1 CTHRC1 CTSA CTSB CTXN1 CWF19L1 CXCL8 CXXC1 CYFIP2 DBP DCP2 DDAH2 DDI2 DDIT3 DDIT4 DDIT4L DDX39A DEK DENND11 DENND1A DENND2D DENR DEPDC1B DGCR6 DGKA DHRS2 DIAPH3 DIP2B DIS3L DLGAP5 DMBX1 DNAAF5 DNAI3 DNAJA1 DNAJB1 DNAJB2 DNAJC27 DNAJC9 DNASE2 DNMT1 DOLK DPH3 DPYSL3 DRAM1 DSCC1 DSG2 DSN1 DTL DUSP11 DUSP14 DUSP23 DUT DYNC2I2 E2F2 E2F3 E2F4 E2F5 E2F7 EBI3 ECI1 ECT2 EEA1 EEF2K EEIG2 EGLN1 EHF EIF2S2 EIF4EBP1 ELAPOR1 ELK3 ELMOD2 ELOVL1 ELOVL3 ELP3 EME1 ENOSF1 ENTPD4 EPDR1 EPHX2 ERAP2 ERCC6L ERH ERLIN1 ERMP1 ESPL1 ETNK1 ETS2 ETV5 EVL EXO1 EXOG EXOSC4 EXOSC8 FAM111A FAM117B FAM91A1 FANCD2 FANCE FANCG FAS FBXO5 FBXW9 FDFT1 FEM1B FEN1 FERMT1 FERMT2 FGD6 FGF19 FGFBP1 FIGNL1 FKBP1A FKBP5 FLNC FNTB FOXM1 FOXRED2 FRG1 FUCA1 G3BP2 GABARAPL1 GALNT5 GAS2L3 GATAD2B GBA1 GBE1 GDF15 GDPD5 GGA2 GGT1 GGTLC2 GINS2 GINS3 GINS4 GJB2 GLCE GLS GLTP GLUD1 GMNN GNB1 GOLIM4 GOT1 GPATCH2 GPC4 GPNMB GPSM2 GPT2 GPX1 GRAMD2B GRIN2C GSN GTSE1 H1-0 H1-10 H1-2 H2AC18 H2AC20 H2AC6 H2AX H2AZ1 H2BC12 H2BC21 H3-3B H4C14 H4C3 HAS3 HASPIN HBB HBE1 HEATR5B HELLS HERPUD1 HES1 HES2 HES6 HIBADH HIGD1A HINT2 HIPK2 HIRIP3 HJURP HKDC1 HMGB1 HMGB2 HMGB3 HMGCS1 HMGN2 HMMR HMOX1 HNRNPA3 HNRNPC HNRNPL HNRNPUL1 HNRNPUL2 HPX HSD17B11 HSH2D HSPA1B HSPA4L HSPA5 HSPA8 HTRA2 HYAL1 HYAL3 HYLS1 IARS1 ID2 IDH2 IDI1 IDS IFI44 IFI6 IFIT2 IFIT3 IFITM1 IGF2R IGFBP6 IKBIP IL12A IL20RB IMPA2 INCENP INTU IPO5 IPPK IQCK IRF9 IRX4 ISG15 ITGA2 ITGB3BP ITPKA JADE1 JPH1 JUP KANK2 KANK3 KAT8 KBTBD8 KCNG1 KCNMB4 KCTD14 KDM5B KHDRBS3 KHSRP KIAA0040 KIF11 KIF14 KIF15 KIF20A KIF20B KIF23 KIF2C KIF4A KIFC1 KLF13 KLF4 KLHL28 KNL1 KNTC1 KPNA1 KPNA5 KRT81 KTI12 KYAT1 LAMP3 LARGE2 LARS2 LAT2 LBR LCN2 LHX2 LIG1 LIMA1 LIN54 LIPA LIX1L LLGL1 LMNB1 LMNB2 LMO4 LONP1 LPAR3 LRP10 LRP11 LRRC26 LRRCC1 LSM8 LYG1 LYPLA2 MACROH2A2 MAD2L1 MAD2L2 MAMDC2 MANF MAPK9 MARCHF2 MARCKSL1 MAT2A MATCAP2 MCC MCCC1 MCM10 MCM2 MCM3 MCM4 MCM5 MCM6 MCM7 MDC1 MED30 MEF2D MELK METTL9 MGRN1 MICA MIX23 MKI67 MKX MLEC MMP7 MND1 MNS1 MOAP1 MOCOS MON2 MORC3 MPHOSPH9 MPP1 MPV17 MR1 MRPL50 MRPS10 MRPS26 MSH6 MSI2 MSMO1 MSRB1 MSX1 MT1F MT1G MT1X MTAP MTBP MTDH MTHFD1L MTHFD2 MUTYH MVP MXD3 MYB MYCBP2 MYEOV MYL9 MYO5A MYO5C MYO6 MYT1 N4BP2L2 NAA15 NAB1 NACC2 NADSYN1 NANS NAP1L5 NAPG NASP NAV3 NBPF20 NCAPD2 NCAPD3 NCAPG NCAPG2 NCAPH2 NCEH1 NDC80 NDE1 NDUFAF1 NEDD4L NEK2 NEU1 NFIB NFYA NHLRC2 NIBAN1 NIPA1 NMU NOCT NOMO1 NOMO3 NOTUM NPEPPS NQO2 NR2C2 NR2F1 NR6A1 NRGN NRM NT5DC3 NT5M NTRK1 NUDT1 NUF2 NUP188 NUP210 NUP43 NUP62 NUSAP1 NXPH4 OASL OCEL1 OCIAD1 ODAD2 OIP5 OLFM2 OLFML2A OPN3 OPTN OR51B4 ORC1 ORM1 P4HB PACSIN1 PAFAH1B2 PAFAH1B3 PAFAH2 PAK6 PANK1 PARP2 PAWR PBK PCCB PCGF2 PCGF6 PCK2 PCMTD1 PCSK5 PDIK1L PDRG1 PDXK PELI2 PGM2 PHC3 PHF19 PHF5A PHGDH PHLDA3 PI4K2A PIF1 PIH1D1 PIM3 PIMREG PISD PKIB PKMYT1 PKN3 PLA2G10 PLEC PLEKHB1 PLK1 PLK4 PLS3 PMAIP1 POC1A POGLUT3 POLA1 POLA2 POLD1 POLD4 POLE POLE2 POLQ POLR2I PPIC PPIH PPM1D PPM1M PPP1R2 PPP2R2D PPP2R5B PPP2R5D PPT2 PRC1 PREPL PRF1 PRIM1 PRIM2 PRKAB2 PRKAG2 PRKCH PRKD2 PROCR PRPH PRR11 PRRG2 PSMB5 PSME3 PSME4 PSRC1 PSTPIP2 PTBP2 PTMA PTPDC1 PTPN11 PTPRM PTTG1 PYCR1 PYGB PYM1 QTRT2 RAB30 RAB3B RAB3IL1 RABAC1 RABEP1 RAD51AP1 RAD54L RALGAPB RAMAC RANBP1 RAVER1 RBCK1 RBM17 RBM18 RBM38 RBMS2 RC3H2 RCC2 RECQL4 REEP1 RELCH REST RETREG1 RFC2 RFC3 RFC4 RFC5 RFWD3 RFX1 RHOBTB3 RHOD RIMKLA RIPK3 RMI1 RNASEH1 RNASEH2A RNASEL RND3 RNF125 RNF217 RNF26 RNGTT RNMT RPA3 RPL28 RRAGC RRM1 RRM2 RRM2B RSPH1 RSPH3 RTCA RTN4R RUMY4 S100A16 SACK1D SAE1 SAMD4A SAMD8 SAMD9 SAP18 SAP30 SAR1B SC5D SCRN1 SCYL2 SDF2 SEC14L2 SEMA7A SEPHS1 SERBP1 SERPINA3 SERPINA5 SERPINB5 SERTAD1 SESN1 SFN SGMS2 SGO1 SH2D4A SH3BGRL3 SH3BP1 SH3BP5L SH3PXD2A SH3RF1 SHMT1 SHMT2 SIDT2 SIRT1 SIRT4 SIRT5 SIRT7 SKA2 SKAP2 SLC10A4 SLC11A2 SLC12A4 SLC1A5 SLC25A29 SLC25A40 SLC25A46 SLC2A3 SLC30A1 SLC30A3 SLC37A4 SLC38A1 SLC3A2 SLC41A2 SLC44A1 SLC44A2 SLC68A1 SLC7A1 SLC7A5 SLC9A7 SLCO4A1 SMAD5 SMARCA1 SMARCD2 SMC2 SMC3 SMC4 SMC6 SNRNP27 SNX30 SOD2 SOS1 SP110 SPAG5 SPC24 SPC25 SPDL1 SPHK2 SPIN4 SPPL2A SPRR2D SPRYD3 SPRYD4 SQLE SQSTM1 SRPK1 SRPX2 SRSF7 SRSF8 SSR1 SSRP1 SSX2IP STAM2 STAMBPL1 STAT4 STC2 STIL STK40 STXBP3 STXBP5 SULF2 SUN3 SUSD1 SUSD2 SUSD6 SUV39H1 SYNGR3 SYTL2 TACC3 TAF13 TAGLN2 TANC1 TAP1 TBC1D19 TBC1D20 TBC1D31 TBCA TBL1X TBL1XR1 TCEA1 TCN1 TCP11L1 TDG TENT4B TESC TFAM TFAP4 TFPI TGFBR2 THOC6 TIMELESS TIPE1 TK1 TLCD5 TM7SF2 TMBIM1 TMED10 TMEM109 TMEM167A TMEM168 TMEM18 TMEM209 TMEM40 TMEM63B TMSB4X TMT1B TNFRSF6B TNFSF9 TNS3 TOB1 TOMM40L TOP2A TOR1AIP2 TP53I3 TP53INP1 TP53INP2 TPP1 TPX2 TRADD TRAIP TRAM2 TRAPPC1 TRIB2 TRIB3 TRIM25 TRIM32 TRIM44 TRIM5 TRIML2 TRIOBP TRIP11 TRMT5 TROAP TSC22D3 TST TTK TUBB4B TUBE1 TUBGCP4 TUSC2 TXNDC12 TYK2 TYMS UBALD2 UBE2C UBE2H UBE2J1 UBE2T UBR1 UBTD1 UGCG UHMK1 UHRF1 ULBP1 UNC5A UNG UPP1 UQCRB USP13 USP37 VAMP8 VASN VIM VPS18 VPS33A VPS52 VRK1 WARS1 WDFY1 WDR36 WDR43 WDR5 WDR6 WDR76 WFDC3 WSB1 WWC1 WWTR1 XPC XPOT XPR1 XRCC1 XRCC3 YARS1 YPEL1 YPEL2 YPEL3 YPEL5 ZBED2 ZBTB20 ZBTB43 ZBTB5 ZDHHC24 ZFHX4 ZFYVE21 ZNF165 ZNF215 ZNF337 ZNF33B ZNF385A ZNF425 ZNF511 ZNFX1 ZSWIM6 ZSWIM8 ZWINT
